Paper: PMC4752497
Source: Rummagene, which extracts columns of genes from supplementary tables. Genes are given as human symbols even where the study used another organism, and not in the table's order.

Column: pone.0149206.s002.xls-Sheet1-Gene
Caption: a joint, inverted regression model with adjustment for population stratification by principal component analysis (**S1 Table**)  Individual SNP-based testing of 2,146 SNPs in MAPK-pathway genes for association with HTS severity.Results are from joint testing of all four VSS variables using MultiPhen [26], with adjustment for age, sex, %TBSA burned, number of operations, and population stratification.(XLS)  Click here for additional data file
Genes (215): MAP3K8, RASGRP2, MAP3K2, BRAF, PRKCA, PDGFB, MAP3K14, NF1, IL1A, TAOK3, MAPK11, DUSP10, MAP3K20, DUSP1, RPS6KA4, PPP3CA, DUSP14, MAP2K7, TP53, PTPRR, GNA12, RPS6KA3, IL1R1, MAP2K6, FGFR1, FGF5, PRKCB, CHP2, FLNC, ARRB2, STK3, CACNA1S, RASGRF1, ELK4, PPM1B, PPP3CB, NLK, CACNA2D4, PAK2, NR4A1, MAPK1, MAPK8IP3, GNG12, PTPN7, RASGRP3, GRB2, CACNA1E, CACNA2D3, FGF6, MAP2K2, MYC, RASA1, FLNB, MAPK12, BDNF, CRKL, PLA2G2E, CHUK, PDGFRB, PLA2G4A, FGF17, MKNK2, CACNA1H, CACNG5, PLA2G1B, DUSP9, PPP5C, FGF2, PPP3R1, FGF9, CD14, PRKCG, RAP1A, CDC42, FGF14, MAP4K1, PRKACB, CACNB3, PPP3CC, RRAS, PPM1A, CACNG4, MAPK14, NTF3, TNF, TAOK2, MAP3K1, MAP3K13, RASGRP1, IKBKB, HSPA1A, CACNG8, AKT3, FAS, RAC2, FGF1, MAP2K1, TRAF2, NTRK1, PLA2G4B, TGFB1, HSPA1L, MAP4K3, STK4, MAPK8IP1, MAPK8, DUSP6, FGF3, PLA2G2A, CACNA2D1, MAPK9, RASA2, NTRK2, PLA2G5, RPS6KA5, FGF12, CACNG7, MAPKAPK2, NFATC2, MAP3K7, MAP2K3, FGF10, TGFB3, FOS, CACNB2, RAC1, TGFBR2, DUSP5, PRKX, FGFR4, RASGRF2, IL1R2, CACNG6, DUSP8, CRK, CACNG2, MRAS, FLNA, CDC25B, TAOK1, PRKACG, KRAS, SOS1, ARRB1, RPS6KA6, PLA2G6, CACNA1C, AKT2, RASGRP4, MEF2C, MAX, CACNG3, MAPK10, TGFBR1, CACNG1, LAMTOR3, TNFRSF1A, CACNA1G, PTPN5, MECOM, RAF1, CACNA1F, HSPA1B, PLA2G2D, RPS6KA1, RELB, FGF4, FGF7, TAB1, CACNA1I, FGF13, TAB2, DUSP16, NFATC4, MAP2K4, MAP3K5, TGFB2, PDGFRA, MAP4K4, IL1B, DAXX, FGFR2, CACNA1D, PLA2G12A, MAP3K6, STMN1, MKNK1, PAK1, CACNA1B, CACNA1A, RPS6KA2, RAP1B, PLA2G2C, HSPA8, PLA2G10, MAP2K5, RAPGEF2, DUSP4, SOS2, EGF, PLA2G4E, MOS, MAPT, MAPK8IP2, NFKB1, CACNB4, CASP3, MAP3K3, ATF2, FGF18, EGFR, NGF, MAPK13, PLA2G3, CACNA2D2

Column: pone.0149206.s003.xls-Sheet1-Gene
Caption: testing. Mapping SNPs to genes and excluding non-MAPK-pathway genes yielded 219 genes for analysis (**S2 Table**)  Gene-based testing of 219 MAPK-pathway genes for association with HTS severity using the GATES method [28].(XLS)  Click here for additional data file
Genes (219): CACNG1, ARRB1, PTPN7, PRKCB, RAP1B, STMN1, FGF14, FGF5, PLA2G3, GNA12, DUSP16, NTF3, FGFR2, MAPK13, MAX, EGF, MAP3K3, PPP5C, HSPA1B, DUSP5, MAPK8IP3, MAPKAPK3, CACNA2D2, MAP4K1, IL1R1, FGFR1, RASGRP2, RPS6KA4, FGF4, NGF, PRKCG, PLA2G2A, SOS2, CACNA1S, RASGRP3, CACNA1C, PPP3CC, MAP2K2, HSPA1A, NR4A1, MKNK2, PLA2G12A, PDGFB, MOS, CASP3, MAPK10, MAPK1, KRAS, DUSP10, PPP3R1, FGF2, PPM1B, MAPT, RRAS, MAP3K20, CACNA1D, FGF13, NFKB1, RAC2, DUSP9, RASGRP4, RASGRF2, AKT2, RASA1, RPS6KA3, RELB, CACNG4, MECOM, FGF6, TRAF2, FOS, MAP3K8, MAP3K6, FGFR4, TAB1, MEF2C, PLA2G4E, MAP2K1, CACNA1G, DUSP8, MAP3K1, PLA2G5, RPS6KA5, RASGRP1, MRAS, DUSP6, CACNA1A, CACNG5, MAP2K7, RAPGEF2, CDC42, TAB2, PLA2G4B, MAPK11, MAP2K3, FLNA, CACNA1I, ELK4, NFATC4, PLA2G2E, CACNG6, BRAF, CHUK, NLK, MAP3K5, BDNF, NF1, TGFB3, FGF9, PLA2G4A, MAPKAPK2, PPM1A, PDGFRA, CACNB4, PLA2G2C, RASGRF1, PLA2G2D, PTPN5, MAP3K7, LAMTOR3, TAOK3, CACNB2, TGFB2, PLA2G6, SOS1, HSPA1L, DAXX, CACNG3, MAP2K5, MAPK8IP1, RASA2, IL1A, RPS6KA2, PRKX, CACNA1B, DUSP1, CACNA2D3, MAPK14, DUSP14, AKT3, PAK1, MAP3K2, RAC1, IKBKB, TNF, FGF1, FGF12, PRKCA, MAP4K4, PRKACB, FLNB, CACNA1F, RAF1, CDC25B, TGFBR2, STK3, MAPKAPK5, NFATC2, IL1R2, MAP2K6, GRB2, FGF7, FGF10, PDGFRB, STK4, CACNA2D4, ATF2, CACNG7, MAPK8, EGFR, TGFBR1, CRKL, NTRK2, MAP3K14, FLNC, JMJD7-PLA2G4B, TP53, TGFB1, CHP2, TAOK1, FGF3, RPS6KA1, PAK2, FAS, TNFRSF1A, DUSP4, MAP4K3, PPP3CA, CACNA1E, IL1B, RAP1A, CACNB3, FGF17, MAP3K13, PPP3CB, MAPK8IP2, PLA2G1B, CD14, MYC, CACNG2, HSPA8, MAP2K4, RPS6KA6, CACNG8, MKNK1, NTRK1, MAPK12, CACNA1H, MAP3K4, ARRB2, CACNA2D1, TAOK2, MAPK9, PLA2G10, GNG12, PTPRR, PRKACG, FGF18, CRK
